Paper: PMC12264220
Source: Rummagene, which extracts columns of genes from supplementary tables. Genes are given as human symbols even where the study used another organism, and not in the table's order.

Column: mmc1.docx-0-Gene; mmc1.docx-1-Gene
Genes (5): DDC, TH, MAOB, COMT, DBH
